Paper: PMC10999490
Gene lists read by software from the paper's tables and supplementary files (Rummagene). Names were converted to human gene symbols, whatever the organism studied; row order is not kept.

Column: main.nxml-Table_4-Gene
Genes (19): ASPH, ATP2B4, BRWD1, CELF2, CPEB2, CSNK1G3, HMGA2, KSR2, LCOR, LPP, NTRK2, ONECUT2, PLAG1, PTEN, QKI, SH3TC2, SLC9A6, SNTB2, TRIM2

Column: main.nxml-Table_5-Gene
Genes (19): ARCN1, ATRX, BCL11B, CELF2, CREBRF, ERBB4, FBXW7, IRGQ, KSR2, LUC7L3, MEF2A, ONECUT2, RSBN1, SOX4, SYNJ1, TCF7L2, TNRC6B, ZFX, ZNF704
